Gene lists read by software from the paper's tables and supplementary files (Rummagene). Names were converted to human gene symbols, whatever the organism studied; row order is not kept.

Genes (52): CXCL10, ACADM, DDX4, GZMK, CD4, EVI2B, BACH2, B3GAT1, VSIR, ASGR2, CD2, CD70, AIM2, CCL17, IL12RB2, CCL5, CCR2, CCL16, AQP3, IDO1, B2M, PDCD1, CCL3L1, CMA1, ADAMTS3, ACP5, PRF1, IL17A, AKT3, CBX6, ABCD1, ADAM28, CLEC4C, ABAT, KLRC1, CD1A, BTLA, ASB2, CD8A, GPR146, BTN2A2, IFNG, ITM2C, CD22, CD40, PMCH, HLA-E, ADRM1, CYP27A1, DKK3, CREB5, GIPR
Column: mmc2.xlsx-Sheet1-CD83
Caption: Multimedia component 2

Genes (52): TMPRSS6, CXCR5, SIRPG, CD226, IFIT1, CD14, CD180, TBX21, ATF7IP, VSIR, SELP, MS4A2, CD101, CFP, CD58, TIGIT, CD274, CDK5R1, SMCO4, TPO, LAIR2, GZMA, PLAT, GZMK, DDX55, CPA3, LAG3, AXL, KLRF1, DAB2, CXCL13, CD19, C1QC, IL17RA, CD160, AHSA1, CD72, SH2D1A, HLA-A, BANK1, CD38, CYBB, CD1E, CSRP2, HSD17B11, CXCR3, AQP9, CCL22, BIRC3, CDA, AHCYL1, CD68
Column: mmc2.xlsx-Sheet1-LAMP3
Caption: Multimedia component 2

Genes (51): DAPK1, CD109, TGFBR2, FEZ1, ITGB2, C1GALT1C1, AHR, LGALS9, ASGR1, CCND1, KDM6B, BRIP1, CTLA4, SH2D1A, IRAG2, ATM, CD160, CHST15, CCR2, SMAD2, CD79B, CMA1, PDCD1, C2CD4A, CXCR5, GZMB, LDLRAD4, CLEC5A, BTN3A2, CD70, TPSAB1, IFIT2, HLA-C, CD27, BLK, CTSC, TIGIT, ALDH1A2, ADAM8, THEMIS2, CD8B, CD209, CD2, DYRK2, NIBAN3, C5orf15, DDX17, TAP1, BST2, CAPG, TOX2
Column: mmc2.xlsx-Sheet1-CCL1
Caption: Multimedia component 2

Genes (46): DDX17, ICA1, IFIT3, FOSB, CDK5R1, IL3RA, C1orf54, TARP, PDCD1LG2, CCT6B, MEGF9, ICOSLG, CXCL10, CD1D, HIGD1A, S100A12, CD244, BCL6, CCL20, CASP8, C2CD4B, CDHR1, GLYR1, CCL13, RPL37A, BLK, CXCR6, BTLA, CTSG, CD27, CXCL2, CDH2, LAPTM4B, CNPY3, CD86, FCRL1, DLC1, AHCYL2, CD28, FOXP3, CYBB, ALDH3A2, STAT4, CCL3L3, TNFRSF9, LGMN
Column: mmc2.xlsx-Sheet1-Unnamed_4
Caption: Multimedia component 2

Genes (46): CD40LG, LAG3, GATA3, CD79A, CST7, ALCAM, LIMS1, IRF7, CD74, TFRC, CD200, UPK3A, HLA-DQB1, CCL4, ARHGAP15, ALDH9A1, PLAUR, CNPY4, CD19, DCAF12, APOBEC3A, NOTCH3, MNDA, ITGA4, CXCR4, FUCA1, RRP12, CA2, NECTIN3, CD38, DNAJC12, TRD, ICOS, CHGB, CCL14, CDC14A, CRTAM, EWSR1, SLAMF1, CARD8, IDH3A, FCRL3, CD207, CD37, CD274, CXCL13
Column: mmc2.xlsx-Sheet1-Unnamed_5
Caption: Multimedia component 2

Genes (44): RNF145, HLA-DPB1, DYNLL1, CXCL9, IL3RA, MS4A1, FLI1, B3GALNT1, CD79B, CTLA4, ISG20, ALOX15, CCL5, TGFBR3, CD302, IL12RB2, CHI3L2, CD83, AKR7A3, GPR183, FCGR2A, CEP68, CREB1, CPM, DUSP6, TBC1D4, NLRP12, AIM2, ICOS, CD80, CSF2RA, CD3D, HLA-DQB2, F5, ACTG1, IL26, CCL18, TNFSF14, GPNMB, IRF8, FCRL5, L1CAM, CASP5, DRC2
Column: mmc2.xlsx-Sheet1-Unnamed_6
Caption: Multimedia component 2

Genes (45): LTA, GNLY, PADI4, GPRC5C, CTSZ, IFT38, GZMB, GPR137B, BBS12, LIPA, TIGIT, ITGB2, FCRL1, IL11RA, HLA-DQA2, LILRA4, AMT, ANXA5, TNFSF15, CXCL13, CD3E, FCRLA, CCNB1, MMP7, GDPD5, CD84, HS3ST2, SH2D1A, ATP5F1B, CD209, MX1, MMP25, HAVCR2, NR4A3, PDCD1LG2, GNAI1, FCN1, SLAMF1, CRTC2, GZMH, NETO2, FCGR2B, TNFRSF17, CEACAM3, MAGED1
Column: mmc2.xlsx-Sheet1-Unnamed_7
Caption: Multimedia component 2

Genes (43): LAMP3, GPR183, PHEX, CD3G, SELL, CREBZF, CSF2, GRIN1, FCGR3A, CXCL1, HDAC9, TRAT1, FCRL3, CCL11, ATP5MG, NUCB2, GZMB, ARL1, ADAT2, ATP6V1B2, HEY1, CRTC3, MAF, HAL, BST1, TNFSF18, CCR7, CD33, LAG3, ST3GAL6, FTL, TIGIT, FGF2, LTK, MX2, LGMN, KLRD1, TNFRSF18, HLA-DQA1, LRP1, ICAM1, IL17C, ICOS
Column: mmc2.xlsx-Sheet1-Unnamed_8
Caption: Multimedia component 2

Genes (43): IL4I1, H4C12, HLA-DQA1, HVCN1, HDGFL2, IRF4, IFNG, CCR7, CD27, PLD4, HLA-E, DUSP2, CYTH1, CYLD, MEFV, INKA2, ATIC, RSAD2, CFL1, CD69, IL17F, LAIR1, ITM2A, CHST2, LRRC42, FERMT3, TNFRSF25, NRP2, HLA-A, OFD1, CD70, MX2, TRANK1, GNG7, CSF2, MMP9, CD36, DEPDC5, ATP6V1A, GPR18, HSPA6, CD151, TNFSF4
Column: mmc2.xlsx-Sheet1-Unnamed_9
Caption: Multimedia component 2

Genes (43): BCL2L1, CDK5, CXCL9, OSBPL1A, KLRC1, CXCL13, HLA-DRA, TIGIT, PTCRA, NFATC4, PDE6C, ICA1, IL33, KRT86, IL12A, GPSM3, FFAR2, PRKCQ, TNFSF10, DAXX, MICAL3, DOCK9, TNFRSF4, TNFSF9, CD8A, BTLA, ITGA9, ATP5F1A, CD47, RALGPS2, CEBPA, CCR7, DAZAP2, OGT, TNFSF8, IL17RC, MARCO, HVCN1, HLA-DMA, PORCN, TM4SF19, CTLA4, ESCO2
Column: mmc2.xlsx-Sheet1-Unnamed_10
Caption: Multimedia component 2

Genes (36): KCNK5, PDIA4, IL10RB, CETN3, ADA2, CAPZA1, CTBS, HLA-DOB, RUBCN, PLEK, TNFSF9, PSMC4, DGKH, C1QB, ANXA1, CD48, IL17RE, ICOSLG, FCRL5, IL18BP, IL12B, TNFRSF8, HLA-DMA, CXCL12, NFE2L3, MLST8, HLA-DRB1, PKD2L2, MMP12, SPIB, MAK, FUT4, PDE4B, RNASE3, GNG4, ETS1
Column: mmc2.xlsx-Sheet1-Unnamed_11
Caption: Multimedia component 2

Genes (35): SNURF, LIMA1, TNFRSF9, NCF1, EXO1, HLA-DPA1, CSE1L, HLA-DOB, ICAM2, TBC1D5, LILRA5, KIR3DL1, CD52, SELL, KLRF1, CXCR1, MAGEH1, FOXP1, IRF1, GPR65, ELAPOR1, HLA-DRB1, PHLDA1, ELMOD3, DLL4, UPP1, IL4R, MNDA, SERTAD2, S100A4, CXCL10, IL23A, TLR2, SIRPG, CLEC10A
Column: mmc2.xlsx-Sheet1-Unnamed_12
Caption: Multimedia component 2

Genes (34): CD53, BATF, ENTPD5, IL32, CD86, DPYD, GEMIN6, FYB1, TBCD, SIRPA, EXOC6, GIMAP4, MRC1, ILDR1, HFE, SIGLEC8, MAF, RDX, PLA2G2D, LPXN, STEAP4, CLEC4A, LGALS1, PLA2G4A, IL1R2, PRF1, IL5RA, IL21R, ITGAL, SPCS3, BMPER, HIVEP2, CD84, TNFSF14
Column: mmc2.xlsx-Sheet1-Unnamed_13
Caption: Multimedia component 2

Genes (36): HLA-DQA1, STAT1, TMED2, ICOS, HLA-B, MAGEH1, SLC6A4, PNOC, ERBB3, GK, CCNA1, GZMM, P2RY14, CSF1R, ITGA2, LAMP2, ITGAM, MAPK7, P2RY10, RAB27B, RRAGD, HNRNPH1, BMP8A, MARCKSL1, METTL21A, MGAM, PDCD1, TRA, MS4A6A, IARS1, CD59, GNLY, IL2RG, LONRF3, KLRB1, KIR2DS1
Column: mmc2.xlsx-Sheet1-Unnamed_14
Caption: Multimedia component 2

Genes (36): INPP4B, KLHL7, PTGS2, SP100, CEACAM8, CD6, EOMES, PARVG, PLEK, ITK, DACH1, FCRL2, HLA-DRB5, CCL5, MRTFB, BTNL8, CXCL11, CTSS, MBP, SH2D6, TOGARAM2, HSDL2, PELO, HAVCR2, TBX21, F11R, KIR2DS2, LILRB5, EZR, TACSTD2, MX1, LAIR1, LY96, GPT2, ENG, RBMS3
Column: mmc2.xlsx-Sheet1-Unnamed_15
Caption: Multimedia component 2

Genes (32): NOS2, DAPK2, IL21R, HTATIP2, PSAP, FCAR, CD79B, KLRG1, CHI3L2, TNFRSF8, TNIP2, GZMA, PLEK, KIR2DS5, MYO6, HMOX1, GIMAP7, BACH2, INPP5F, KIF11, MMP15, KLF12, CD68, CXCR2, TXNIP, KRT80, LCK, RNF125, SYNM, CLIC2, HLA-DOA, EGR3
Column: mmc2.xlsx-Sheet1-Unnamed_16
Caption: Multimedia component 2

Genes (32): ADGRE3, CR2, COX7A2L, HLA-DPB1, LAMC1, PNPLA6, DPP4, TNFSF15, CCR2, TNFRSF10C, MYO7A, IGF1, PILRA, TNFSF8, PRSS23, CD7, TRAF3IP3, CD276, SRA1, TMPRSS3, KNTC1, FKBP1A, CYRIA, PTGER2, STAP1, IL17B, ABCA1, HLA-DQB1, GZMH, HSPA4, KLF2, RAB38
Column: mmc2.xlsx-Sheet1-Unnamed_17
Caption: Multimedia component 2

Genes (29): GATA3, PPP1R14B, TMBIM6, CD86, LCORL, TNFRSF9, TNFRSF6B, FASLG, TNFRSF14, TAGAP, LRRC32, HSPB6, NMB, EOMES, GZMK, PLAU, MAP3K1, TIRAP, CD96, PTGIR, PTGES2, ABCB1, TCL1A, NUF2, ITGA2B, PASK, TIGIT, CREB3L4, HLA-DRA
Column: mmc2.xlsx-Sheet1-Unnamed_18
Caption: Multimedia component 2

Genes (28): FABP5, ZCCHC2, GABARAP, PRC1, PQBP1, CCR8, PDCD1, S100A8, CSF3R, AKNA, BIRC5, CSF1, TASL, IL2RB, IDO2, MC5R, TREM1, ADAMTS12, DTHD1, ILF2, KMT2A, ST8SIA4, MAL, LMNB1, ISM2, CFHR3, IL33, FCGR1A
Column: mmc2.xlsx-Sheet1-Unnamed_19
Caption: Multimedia component 2

Genes (24): S100A9, PSAT1, AKAP5, TREML1, CSNK2A2, ANK1, LTA, GPX1, POMT1, LILRB1, FN1, KLF2, CDC25C, ITIH2, PTGES, CD276, ARHGAP25, SLC18A2, LCK, CHRM3, TEX264, MICA, CX3CR1, STAB1
Column: mmc2.xlsx-Sheet1-Unnamed_20
Caption: Multimedia component 2

Genes (24): SLC35F2, AMPD2, RHOA, CCL21, TNFRSF12A, FSTL1, KRT23, NEFL, DOK2, PTPN13, MPZL1, RGS1, MPL, CCR8, CD80, HLA-F, ANKRD22, CSTA, NCAM1, CLEC7A, CDC7, KDM4C, IKZF1, CD40
Column: mmc2.xlsx-Sheet1-Unnamed_21
Caption: Multimedia component 2

Genes (22): SCARB1, CD27, CENPF, SLC25A37, TNFRSF4, NFATC3, FABP1, CLTB, KIR2DS4, PROK2, RTKN2, FUCA1, NKG7, COL23A1, NCR2, B3GALT2, IL21R, TNFSF12, CSTB, CD6, PVALB, HLA-G
Column: mmc2.xlsx-Sheet1-Unnamed_22
Caption: Multimedia component 2

Genes (22): RGS1, CTPS1, KIRREL3, TNFSF14, AHCYL1, CSF3, FABP5, COL4A4, HLA-DMB, PAG1, SH3TC1, NRP1, CXCR6, CD14, PCM1, C1orf162, SAMSN1, PIK3IP1, RALB, GBP3, CAMTA1, CD38
Column: mmc2.xlsx-Sheet1-Unnamed_23
Caption: Multimedia component 2

Genes (22): DHFR, PCNX1, SDCBP, SIRPG, CLEC17A, HLA-DPA1, FADD, TREML4, CTSD, TNFSF4, SECTM1, LAX1, CCR9, PDCD1LG2, COL5A3, BLNK, SELL, HHLA2, SOCS2, GLS2, RETNLB, PTRH2
Column: mmc2.xlsx-Sheet1-Unnamed_24
Caption: Multimedia component 2

Genes (20): PDCD6, ETV7, FST, TRAT1, PLEK, BMP3, CD40, CLEC9A, VNN2, TIMM13, MFAP3L, SLC7A10, MYO7A, IFIT3, CD244, DAB1, GRB2, EVI5, RNF141, NFATC2IP
Column: mmc2.xlsx-Sheet1-Unnamed_25
Caption: Multimedia component 2

Genes (19): MICB, PIK3CD, PRDX1, GATA2, MINPP1, CX3CL1, XPO6, RETNLB, PHC3, SEC14L1, ZAP70, CXCL13, LST1, GSTA4, SMAD1, PTGDR2, DLEU7, BCL2L1, CD274
Column: mmc2.xlsx-Sheet1-Unnamed_26
Caption: Multimedia component 2

Genes (18): RPS24, DOC2B, MSRB1, HELLS, GMPR, IFT80, RRAGB, BMP5, CLEC4C, HAVCR2, KIR2DL1, CD200R1, IFIT2, SLAMF1, POLR2J2, BCL2, RAE1, ST8SIA1
Column: mmc2.xlsx-Sheet1-Unnamed_27
Caption: Multimedia component 2

Genes (17): ISG15, CD27, HDC, SARDH, IL26, RPS7, TNFAIP2, ACSL4, PSPC1, KIR2DL3, STK39, EMP3, XCL1, RAET1E, CDC5L, EMP1, CXCR2
Column: mmc2.xlsx-Sheet1-Unnamed_28
Caption: Multimedia component 2

Genes (17): TNFRSF10D, CHRNA6, LAIR2, SIGLEC7, GPR171, REPS1, ENTPD1, RPS9, F12, HEY1, CD300LF, THADA, KIR3DL1, OAS2, UBD, FGF18, BTLA
Column: mmc2.xlsx-Sheet1-Unnamed_29
Caption: Multimedia component 2

Genes (16): TOX, FURIN, VCAM1, DBNL, RPP38, REL, BATF, BMP2, KIR3DL2, ACTR3, XCL2, LGALS9, ABTB1, FUT5, SIGLEC9, HOXA1
Column: mmc2.xlsx-Sheet1-Unnamed_30
Caption: Multimedia component 2

Genes (16): OAS3, TSHR, NCR1, FZR1, TMIGD2, GAB3, CCL13, TBX21, LAX1, TYRO3, KLHL21, SLC7A6, CXCL14, RAB1A, ACP5, HS2ST1
Column: mmc2.xlsx-Sheet1-Unnamed_31
Caption: Multimedia component 2

Genes (14): ZNF764, CD44, SLA, PHRF1, ADPRH, HS3ST1, CCL28, ATP8B4, GATM, CHST12, CD28, CD2, FOSL1, SNRPN
Column: mmc2.xlsx-Sheet1-Unnamed_32
Caption: Multimedia component 2

Genes (13): TNFRSF4, HLA-DQA2, TSLP, CLIC3, BCL11B, PPARG, CXCL3, GFPT2, ST3GAL1, TNS3, CD48, CD53, IGFBP5
Column: mmc2.xlsx-Sheet1-Unnamed_33
Caption: Multimedia component 2

Genes (13): ZBTB46, KLHL6, CDH3, IVNS1ABP, BMP6, ANKRD10, KANK2, BST2, SLC7A7, GPR25, TNFRSF25, SIGLEC5, STX16
Column: mmc2.xlsx-Sheet1-Unnamed_34
Caption: Multimedia component 2

Genes (13): MYL6B, TIMM8A, KIR2DL2, SPP1, CCL21, CAMK1, LDB3, OAS1, CD274, GREM2, SLAMF9, CD40LG, SLAMF6
Column: mmc2.xlsx-Sheet1-Unnamed_35
Caption: Multimedia component 2

Genes (11): TRAF3IP3, CXCL9, NOX1, LGMN, HAVCR1, TNFSF4, ADORA2A, NAA16, CASP1, CD40, TREM2
Column: mmc2.xlsx-Sheet1-Unnamed_36
Caption: Multimedia component 2

Genes (9): CCL23, LY75, CD70, UBASH3A, PLA2G2A, VTCN1, HSD11B1, SIT1, TXK
Column: mmc2.xlsx-Sheet1-Unnamed_37
Caption: Multimedia component 2

Genes (8): HUNK, NPTN, IFIT1, TNFRSF4, IL6, ADPRH, YBX2, CD160
Column: mmc2.xlsx-Sheet1-Unnamed_38
Caption: Multimedia component 2

Genes (10): TOX, CYP27B1, CD79A, SSTR3, TNFRSF18, USP9Y, IFITM3, CD44, CCDC88A, IGF2
Column: mmc2.xlsx-Sheet1-Unnamed_39
Caption: Multimedia component 2

Genes (9): CD247, TNFSF18, RCSD1, EIF3M, CLEC1A, IL17RD, GRSF1, IL1RN, CARD16
Column: mmc2.xlsx-Sheet1-Unnamed_40
Caption: Multimedia component 2

Genes (7): CSF2RB, KRT86, THBD, RYR1, LCP2, IL17D, TNFRSF18
Column: mmc2.xlsx-Sheet1-Unnamed_41
Caption: Multimedia component 2

Genes (7): TMEM184C, SAV1, PDPN, BTNL2, IL27, RGS13, CD3D
Column: mmc2.xlsx-Sheet1-Unnamed_42
Caption: Multimedia component 2

Genes (7): SELE, VSIR, NDFIP2, VCAM1, CCL7, ITGAE, CD27
Column: mmc2.xlsx-Sheet1-Unnamed_43
Caption: Multimedia component 2

Genes (7): SH2D1A, SELP, ZBTB38, ADGRE1, IL1R1, CCDC141, CD200R1
Column: mmc2.xlsx-Sheet1-Unnamed_44
Caption: Multimedia component 2

Genes (6): SH3KBP1, NR5A2, ERI1, TNFSF4, CXCR4, FYB1
Column: mmc2.xlsx-Sheet1-Unnamed_45
Caption: Multimedia component 2

Genes (5): TRAF3, SIT1, CD200, ARHGAP30, LRRN3
Column: mmc2.xlsx-Sheet1-Unnamed_46
Caption: Multimedia component 2

Genes (6): SLC35B3, NRP1, SYNGR3, TGFB1I1, NAB1, ACAP1
Column: mmc2.xlsx-Sheet1-Unnamed_47
Caption: Multimedia component 2

Genes (5): SIGLEC10, KCNN4, CST7, HS3ST3B1, IFNGR1
Column: mmc2.xlsx-Sheet1-Unnamed_48
Caption: Multimedia component 2

Genes (5): CD3G, SKAP1, LAYN, TNIP3, IL9R
Column: mmc2.xlsx-Sheet1-Unnamed_49
Caption: Multimedia component 2

Genes (5): LXN, IL1RAPL1, JAK1, IL2RB, THUMPD2
Column: mmc2.xlsx-Sheet1-Unnamed_50
Caption: Multimedia component 2

Genes (5): PRDM1, TIGIT, CD3E, VDR, IL11
Column: mmc2.xlsx-Sheet1-Unnamed_51
Caption: Multimedia component 2

Genes (5): LEPROT, FCRL3, CD200, ZEB2, CSF1
Column: mmc2.xlsx-Sheet1-Unnamed_52
Caption: Multimedia component 2

Genes (5): CORO1A, GCNT1, NAALADL1, ENC1, IL20RA
Column: mmc2.xlsx-Sheet1-Unnamed_53
Caption: Multimedia component 2

Genes (5): RETREG1, ITK, IL25, CDYL2, PTPRJ
Column: mmc2.xlsx-Sheet1-Unnamed_54
Caption: Multimedia component 2

Genes (5): FBXO30, TOX2, IKZF2, TCL1A, TNFRSF4
Column: mmc2.xlsx-Sheet1-Unnamed_55
Caption: Multimedia component 2

Genes (5): CSF1, IL18, CYBB, FCGR2C, VDR
Column: mmc2.xlsx-Sheet1-Unnamed_56
Caption: Multimedia component 2

Genes (5): ILF3, CCDC50, ENTPD1, STAC, CSF2RB
Column: mmc2.xlsx-Sheet1-Unnamed_57
Caption: Multimedia component 2

Genes (5): LTC4S, TNFRSF18, ASB2, IKZF1, CCL20
Column: mmc2.xlsx-Sheet1-Unnamed_58
Caption: Multimedia component 2

Genes (5): NCF4, TMT1A, MAN1B1, RDH5, TNFRSF12A
Column: mmc2.xlsx-Sheet1-Unnamed_59
Caption: Multimedia component 2

Genes (5): MDH1, DOCK2, KSR1, IL6ST, HMOX1
Column: mmc2.xlsx-Sheet1-Unnamed_60
Caption: Multimedia component 2

Genes (5): CCR2, SSH1, MMD, FBXO10, CXCL13
Column: mmc2.xlsx-Sheet1-Unnamed_61
Caption: Multimedia component 2

Genes (5): PTPRC, COL6A3, IL12B, CADM1, RGS16
Column: mmc2.xlsx-Sheet1-Unnamed_62
Caption: Multimedia component 2

Genes (5): TNFRSF8, IL12A, IL1R1, GLDC, PLAC8
Column: mmc2.xlsx-Sheet1-Unnamed_63
Caption: Multimedia component 2

Genes (5): ACP5, CHN1, P2RX5, IL6R, NCKAP1L
Column: mmc2.xlsx-Sheet1-Unnamed_64
Caption: Multimedia component 2

Genes (5): IL1RAPL2, CD177, FSD1, CD28, ICAM3
Column: mmc2.xlsx-Sheet1-Unnamed_67
Caption: Multimedia component 2

Genes (5): IL3RA, OGG1, METRNL, STAT4, NFAT5
Column: mmc2.xlsx-Sheet1-Unnamed_68
Caption: Multimedia component 2

Genes (5): TNFRSF1A, ZBED2, BMP4, ZNF282, CD8A
Column: mmc2.xlsx-Sheet1-Unnamed_69
Caption: Multimedia component 2

Genes (5): CCL24, IRF1, MAGEH1, LY9, AGMAT
Column: mmc2.xlsx-Sheet1-Unnamed_70
Caption: Multimedia component 2

Paper: PMC9950945
